Paper: PMC1855329
Gene lists read by software from the paper's tables and supplementary files (Rummagene). Names were converted to human gene symbols, whatever the organism studied; row order is not kept.

Column: 1471-2148-7-53-S1.txt--Human_gene
Caption: amino acids from the dataset in [6]. Now the number of genes was smaller (**1**)  Additional file 1List of genes used in the study. The ENSEMBL Gene ID for the human and mouse genes, and the estimated age category of each gene is given  Click here for file
Genes (1356): FDPS XK SLC25A27 CCNA2 LARP6 F2RL2 RHOT1 ERO1B MDH2 SLC7A9 PITX3 GPR83 DUSP5 DMRT1 GNAQ TFCP2L1 OSGEPL1 P2RX1 TBP ERRFI1 TGFB2 LPAR2 GNAT2 LHX9 GAPDHS GLRX3 CHRM1 CAMK2G ATP6V1C1 HOXC13 LMX1B VIPR2 ACVR2A STK17B NFIL3 PEX7 DMRTA2 ACAP3 GNA15 MYOD1 KIN PTPA PIGK CCDC61 ADAP1 SUCLG2 SRSF6 ACKR2 CCKAR OPN4 AURKA GNAI2 PLA2G15 NME7 PFKFB1 KCNAB2 CHRNA10 ABHD4 SMARCD3 ATP6V1C2 RABGGTB MEF2A MACROH2A2 ANGPT2 VPS4B WNT5B HNRNPD AKT1 SPHK2 RDH8 CAMK4 DOK5 RBM4 ZNF410 UCP1 B4GALT7 WARS1 PDIA6 CELF3 PPID P2RY2 TEF STK25 CYB5R1 PPM1A FCMR PITPNC1 ZNF275 ACP2 SAE1 CGB2 SNAPC2 INPP1 ACKR3 HRH2 UQCRC2 PLXDC2 CHAD IKZF5 MRGPRF PDGFC AKR1D1 SSTR1 CDK5 SUCLG1 ZNF326 DNAJB12 SNX8 MAP2K6 CLK1 GATM YY1 CTSD EGR4 KRT18 ZFP36L2 CLP1 GHRHR CDK5R2 SLC25A37 ACTR6 HSDL1 CNTFR LHX2 FA2H DHRS7 GPR174 AP2M1 HAPLN3 SMARCD2 NEK10 FCGRT RUNX3 PLEKHG5 MYBPH INHBB DNAJA3 PDHA1 VDR GMPR DOK4 TRNT1 GNAL MTCH1 TTLL1 AADAT PLAGL2 WNT4 CCNE1 NANOG TRIB1 ERG ETV2 CYP26A1 MTFMT PRSS23 HS6ST1 BRF2 RBMX2 DRD3 AKT3 IGFBP2 TMPRSS3 GABRB3 VAT1L SLC25A31 CORO1A HSF4 AMT FAXDC2 TNFRSF11B FFAR2 ATP6V1H PDCD2 AGMAT MAZ ILK SLC35E4 ACP3 PARVG AQP4 PEPD CHRNB3 B4GAT1 WNT6 UCHL5 ACTB CSNK1G1 DMRTB1 AAMP SCYL1 EDAR C3AR1 TOR1B SPO11 HTR5A RRP9 PCBP1 UCP3 ST13 WNT3 DRD4 PIP4K2A PIGA STK32C BCKDK PAX6 FEN1 FCER2 IDH1 CALD1 ETS2 ZNF185 ZNF622 HS3ST1 FETUB EIF2B1 TFB1M KLF4 RNASEH2A RLBP1 LDHB UIMC1 SEC61A1 HOXD11 NR2F6 GPR6 GAL3ST1 P2RX3 LPAR4 GPR152 AKR1A1 ACAT1 BMP5 ZPR1 ABHD6 MKNK2 CLU CTSA P2RY12 MAP2K2 PRKAR2B RNF113A DRD2 ERCC8 ANGPT1 DNAJC18 RBFOX1 KCNAB1 CCKBR TUBE1 PSMC3 ZBP1 AGT UFD1 IL5RA AKT2 BDKRB1 TMOD4 VPS33A MAPRE2 CYP2E1 GRPR SLC25A40 DUSP10 RAE1 ELOVL4 MYOT RPUSD1 ELK3 PGGT1B OR12D3 FDXR SPARC SLC25A19 GMPPA DNAJA4 NFKBIE TFCP2 GPR84 SGK1 STK32B GSS ECH1 SLC39A7 AQP7 INHA SUV39H2 ANKH DOK3 SLC25A39 GPR183 PRKACA GPER1 PEX12 CD36 CELF5 LPCAT2 LMBR1L CDK4 TIMM44 LPAR3 P2RY14 GHSR TGFB1 SGTA GPD1 SMARCB1 CDC37 BCKDHB BLZF1 SLC25A11 SDC3 DOK2 ELAVL1 EXOSC9 B4GALT4 GPR119 NLE1 RSAD2 KAT5 ZFP36 CNR1 LDB2 HNRNPA1 SRD5A3 PSMC2 SLC25A46 EFNB1 MTNR1B TARDBP TMEM91 CHRNA1 GTF2A1 TFAP2A STYXL1 ABCB9 CCN1 ORC4 SLAMF7 NEK11 HACD3 RPL3L RBMX EPYC RNF13 RPS6KC1 GPR85 ZBTB35 ADGRV1 SHH IFNGR2 AGTR1 P2RX4 SLC25A38 PGD IDH3A HSD17B12 GPR161 TRUB1 UBA5 DNAJC17 KCNJ9 DMRTC2 CDK6 LRPAP1 ARFGAP1 ASPA VPS26A NMI MRPS9 RTN4IP1 MEGF9 RBM22 THRB WNT9A WNT8A CRLF1 ZBTB47 CXCR5 DNAJB6 CDKL2 AGPAT4 MECR GABPA HRH3 RRM2B RNF14 PTGIR PPP2R2D DNASE2B GPR37L1 CDK16 RARG DNAJB11 CCNDBP1 STK26 OPRD1 CORO1B IL11RA MACROH2A1 ZCCHC18 RFC2 NKX3-2 NFIB RBM4B TUBB1 GJA8 HTR2A EIF4A2 CXCR4 TANK CX3CL1 APLNR VEGFC RAD51AP1 RAD23B SMARCD1 ADORA2A THPO DUSP9 BMP10 FRZB PPP3CC SLC25A15 YARS2 GFI1B GYG1 OPN3 KCNJ6 MKNK1 MSI2 CBLIF KCNJ2 GNAO1 MRPL4 MATN1 MPP1 FKBP4 CRHR1 TRIM63 ACTA1 WNT5A HKDC1 ADRB2 NFYA PPP2CB TOMM40 BCL2L14 RTN4R ARHGAP1 AGPAT5 TMOD2 PLD4 GLRA1 PA2G4 HOXB1 PYCR2 F9 ROR2 MRI1 CORO2B EIF3F NHERF2 OPRM1 CSNK2A2 DHRS7B APOF PDHB NR5A1 IL12B ITPKA KCNJ1 LIPA PDHA2 TNFRSF1B KCNJ13 GDI2 KLF10 ART3 CDHR3 PPP4C RAD18 RPRD1A CERS2 NFIX EIF2B3 SLC25A14 MAPKAPK3 PROKR2 SOX4 ZBTB32 TRAF1 GCK ALG1 SLC30A2 LHX3 HCRTR2 MRGPRD OTC ACTL7B LDHAL6B TMIGD3 TDO2 SPTLC1 SLAMF1 IL13RA1 FKBP5 SNX7 PAIP1 XCR1 USP14 HAPLN2 STK38 SLC39A8 PTGER1 WNT11 TGFB1I1 SGK3 GALE SEC13 SYT17 GRHPR EIPR1 CLK4 TRIM62 NR6A1 OXGR1 ALG2 GNB3 PPP1R7 ACTRT1 TPST1 PRLR MVD CREB1 PPP2R2B PHF10 GCAT RAX ARRB1 BDKRB2 DNAJB2 PDSS1 DMRT3 DNASE1L3 NFE2 STX5 SLC25A16 DNAJB1 SF3A2 BCAT2 UHMK1 CD46 KAZALD1 ATP5F1C RPS6KB2 PPM1K UPB1 STX16 KCNJ15 MAPKAPK2 CASP9 CASKIN1 SCO1 ALDH3A1 SEC22A RBKS SRR SRMS EFCAB14 NKX2-3 SP8 HNF4A IL13RA2 CNMD AP1M2 SLC25A2 PRSS35 INHBC MOGAT1 CYP39A1 SDR16C5 NT5C1A FBP2 ADCYAP1R1 GTF2H3 PCYT1B DHRS9 STX18 SLC30A8 CFLAR BRS3 FGG NEK2 HHLA1 CHRNA9 GABRA2 TRIM54 TRHR MAPKAPK5 POLR1C INHBE CD5 ACTL6B NMT1 RBMS2 RDH5 MAP2K1 SMAD5 KDSR GTF2E1 SSB FBP1 SOX7 SHOX2 BSPRY PLPP3 USF1 CHEK1 WNT2B SFRP5 TOMM34 PAICS TBXT PRLHR DUS3L TIAL1 SFRP1 PTGER4 IFNGR1 GPN2 ELAVL2 HTR6 KHDRBS1 GLRA3 DNAJA1 RBM42 PEX10 CKB GIPR NFKBIA PRMT1 IRF1 SPDYA UBA3 IRF4 ABHD5 PTAFR PCYT1A LPGAT1 MOK CNN2 GABRR2 POFUT1 RAD51 OR1Q1 MRPS5 DHRS3 GFRA2 ACR CHRNA6 DDX6 DHODH CD72 CDK18 CCNH FTSJ1 GNB1 WNT2 KCNJ5 ACTG2 PAPSS1 ABHD14A-ACY1 AGPAT3 SLC25A1 QKI GPR65 PSMC5 DNAJB5 STRADB STK3 NMT2 ACVR2B LGALS4 GPR17 EFNB2 TUSC3 PLEKHA3 STK4 DGCR8 EDNRA KHDRBS3 DNASE1L1 TRIM38 SFRP4 EEF1A1 FSTL1 CD84 PDK4 RBFOX2 KIFC2 EIF3G ATP1B4 IRF2 INHBA PAX1 SMAP2 DEDD2 CSTF1 SLC35B1 CSNK1G3 HRH4 BCAT1 CRYZ SUV39H1 TAL1 AMBP CYP2W1 PSMC1 CPVL KLF1 ESRRA NEU2 XRCC3 NUCB1 F2RL1 ATP6AP1 PTK6 BMP15 AIMP1 SPOCK1 PPM1B GFI1 KCNJ16 SLC39A2 SMAD1 CDK15 HNF4G HTR3B GABPB1 PPIL4 ACTL6A SYTL4 SURF1 SYT4 ING3 NTHL1 HTR2C HTR7 ETNK1 UQCRC1 UTF1 RGS11 MFGE8 CRLS1 TIA1 KLF5 ACAA2 SSTR4 SLC38A7 SERGEF DNASE2 ALDH8A1 BCS1L ARG1 SUCLA2 USP43 TGFB3 TNFRSF19 TBX6 SLC25A32 ABI1 NEUROD4 IL1R2 GPR160 CCNB2 GIPC1 ZNF641 ENO3 CTH CCR7 DNAJA2 CAMK2A CNN3 PPP1CA RPL4 ABTB1 MAT1A ANGPTL2 MDH1 NPY1R LEF1 SOX17 GNB4 NEUROD2 DPF2 MAP3K8 CYSLTR2 PTGER3 PTGFR PTPN9 HSD17B3 CHST7 CEPT1 DUSP1 SLC15A4 G3BP2 GABRB1 MRPL3 SNRNP70 MC3R TENT4B FLI1 CHN1 DBP DOK1 GLP1R MBNL1 P2RY1 LMX1A ABO NPFFR1 WDFY2 P2RX5 NPY5R PRPH2 GTF2B GABRR1 ACTA2 VRK3 CCNB1 TMOD3 GOT2 GCOM1 LHX4 TRIM14 SCTR MVK SF3B4 MAPK8 KCNAB3 SLC19A3 ATP1B1 PFKM SHBG SLC25A23 BMP4 CDK9 CDK7 MRPL44 ACTR10 WNT10B CD5L WNT3A OSGEP GDF15 NTNG1 U2AF2 LHX6 PAX2 FNTA SIRT4 PSMC6 DCX SMOC2 TFAP2B IP6K2 CELF1 STYK1 APOH NSDHL CALCR LGALS8 HOXD10 BMP3 TRUB2 CD207 MRPL2 PREB HADHB EGR2 P2RY10 USP12 PSAT1 LYVE1 NFIC EIF3H ETS1 NMBR GNA12 TMX3 RAD51C RUNX1 MAP2K4 CDS2 TRIB3 PPP2R2C DUSP4 C1RL ALDH1A2 DHCR7 ARG2 GABRG2 G3BP1 LPAR6 SLC25A3 GNAZ B4GALT5 GPA33 HSPA13 COPS2 CDK14 CHGA MSANTD3 SNX4 UCP2 MTRF1L ZNF672 ELAVL4 TBX19 STK24 PTK7 JADE1 PRPS1 HMG20A AHR PRPH EEF1A2 GBGT1 CCNI S1PR1 PRSS8 GPR27 APOA4 DUS2 SLC39A13 CCNK TFEB CAVIN2 DDX39A CELF2 ISL2 GALK2 VIM ASPHD2 DMC1 OLA1 SMARCE1 GSPT1 CD200R1 NMUR2 OXSM GNA14 PTPN18 GPR22 AVPR2 WNT16 GABRP CYSLTR1 ADORA1 SPON2 F7 SLC67A2 GPR45 LUM ADRB1 SRSF11 GMPR2 TRMU HPN ODC1 ART4 PPM1F NR2E1 DIMT1 ADRA1A RBM41 FARS2 SMAD2 TACR2 RPL3 HAO2 CLDN16 SYT13 OTX1 RFC4 MAT2A WNT10A MKRN2 OR2C1 CXCR6 AP1M1 VIPR1 NAB1 PTPN2 AHSG SYT1 FPR1 STN1 PROKR1 TAS2R4 GJD2 PTPN7 GSK3B OR1I1 ACTR1A KLF7 GPS1 IDH3B PRMT2 MTRF1 ABCG4 SIRT5 GNAI3 BMP7 DRG2 RXRG CD34 ZBTB25 GNB5 SCARB2 PCOLCE PGC TRIT1 NOCT NOVA2 VRK1 LGMN FOSL2 VPS9D1 ZNF597 ART1 MAPK3 GRWD1 CYTH3 MCHR1 PKMYT1 SENP5 TNFRSF1A ALDH3A2 GPR12 SIRT3 PROZ MTHFD2 GDF11 GGPS1 ACTR3 ADSS2 DEDD CSNK1D ELK1 TOR1A CTBP1 ONECUT1 NR1I3 NR1H4 PI4K2B MKRN1 CORO1C NFIA DUSP12 NR1H2 TMPRSS4 APOE BMP2 KHDRBS2 P2RY6 TRIP13 MRPS35 PM20D1 TFAP2C MAP2K7 MEF2C ZNF365 POLR3F SCLY AK8 NMUR1 MAPK13 ALDH9A1 CAMK1 HTR2B NGFR DBT B4GALT6 CXADR PSMC4 ARFIP2 KATNAL1 OPN1SW CERS4 ATP5F1B SLC46A2 APEX1 CYB5R4 MLC1 GPR63 GABRA3 GALNT10 TOM1L1 IDH3G GPR87 PRPS2 IL7R EIF2S3 MATN3 KCNK15 HTR4 GALR1 PRKACB SMAD3 MYB FMO2 DNAJC7 TOB1 ETV6 PHKG1 RRM2 PAFAH1B1 WNT7A TGDS RABEPK WNT8B SCPEP1 ADRA2A BFAR DLST MSI1 DSTYK HDAC1 ARPC1B FAS STK16 RARB PRKAG3 KCNN4 SNRNP40 HAPLN1 PPARD GNB2 CTCFL MSTN KRT20 ABHD17A PLD3 SLC39A14 MAGT1 CEBPB STARD3 SPRYD3 VPS72 TMEFF2 FBL BDH1 TPST2 DECR1 REXO4 PRPF19 GJA3 SAG ILF2 GPR82 ADCY10 DHH CMKLR1 PLAGL1 DST COQ3 VTN NR1H3 GATA3 MAPK10 GABRB2 KLF3 LHX5 SIL1 HS3ST6 GPD1L PNRC1 CRHR2 KLF12 TWF1 EDNRB DHPS SPOCK2 GLRB OAT PDK1 CIAPIN1 FADS1 CASP2 IGBP1 SYT5 TMOD1 ZFYVE19 AZIN1 TUBB4A PDK3 DYNC1LI2 KYAT1 CALCRL ONECUT2 HSD17B6 FBXO5 LMOD3 DAZAP1 ANKRD1 WDFY1 ETFA PLAU AP3M2 RFC3 NIT1 SLC30A6 ZNF692 TACR1 KAT8 TMPRSS5 HMGCL ISL1 NUBP1 IP6K3 DIXDC1 KCNJ8 NONO RBMS1 CDKL3 PPM1H HCRTR1 IL2RG ORC5 PPIE TCFL5 ERP44 GFRA3 CHURC1-FNTB PRPSAP2 CHPT1 PITX2 TCF19 HAO1 CAMK1G SLC30A3 BST1 FBXO8 IHH GPR34 GC VAT1 PSKH1 SDC1 FCGR1A MCM9 HNRNPC HNRNPDL DUSP2 HOXD3 KISS1R SGK2 B4GALT1 DMRT2 RPLP0 DDX49 SLC14A1 CHKA GDF9 DNAJB4 GPRC5B ATOH1 GTF3A IRF8 GATAD2A SPDEF GPR55 SSTR5 POLD2 ETNK2 AGXT PDK2 PPP2CA WBP4 ELK4 GALK1 PTEN CYTH2 CD38 PPP6C RRAD METAP1 CFP HDAC3 HOXA11 EIF2B2 HNRNPA2B1 PTGER2 ACTC1 STC2 ANKRA2 RHO BCL2L13 ADORA2B GNA13 NEK6 FOSB GOT1 IL17RB PBK HTR1B ZIC3 QARS1 DHRS1 SYT7 ACVR1C VASP RPUSD4 CREM OR4D1 PAX3 PHKG2 NEUROD6 MFAP3 ZBTB43 GFRA1 REV3L VSIG2 GLRA2 WNT1 PPP2R5E CDK20 APOA5 TFPI PABPC5 KPTN OPRK1 PIM1 PIM2 GPR15 CPA3 NTSR2 RAB36 CDS1 RNPEPL1 SLC2A1 MAPK9 FMOD KLF15 PPP2R5B CS CCR9 GNAT1 HSD17B7 DES SLC30A4 CDKL1 PECR
